Paper: PMC10683604
Source: Rummagene, which extracts columns of genes from supplementary tables. Genes are given as human symbols even where the study used another organism, and not in the table's order.

Column: aging-15-205183-s005.xls-tcga_subtype_diff-Supplementary_Table_4_Differentially_expressed_genes_between_two_molecular_prognostic_subtypes
Caption: were identified in the C1 subtype compared with the C2 subtype (Figure 8A and **Supplementary Table 4**)
Genes (1027): A2M, AADAC, ABCA3, ABCA8, ABCC2, ABCC3, ABCC6, ABI3BP, ABO, ACKR1, ACSL5, ACSM3, ACSS1, ACTL6A, ADAMDEC1, ADAMTS8, ADAMTSL2, ADGRD1, ADGRF4, ADGRF5, ADH1B, ADH1C, ADM, ADRA2A, AGER, AGR3, AHCYL2, AHNAK, AK1, AK4, AKAP13, AKR1B10, ALDH2, ALDH3B1, ALOX15B, ALPL, ALYREF, AMOT, ANGPT1, ANGPTL4, ANKDD1B, ANKRD29, ANLN, ANP32E, AOC3, APOBEC3B, APOD, APOH, AQP1, AQP3, AQP4, AQP5, ARHGAP11A, ARHGAP31, ARHGAP44, ARSL, ASCL1, ASF1B, ASNS, ASPM, ATAD2, ATOH8, ATP11A, ATP13A4, ATP8A1, AUNIP, AURKA, AURKB, AUTS2, AZGP1, B3GNT5, B3GNT8, B4GALNT4, BASP1, BCAM, BEX2, BEX4, BICDL2, BIRC5, BLM, BMAL2, BMP3, BNIPL, BOP1, BPIFA1, BPIFB1, BRCA1, BRI3BP, BRIX1, BTBD9, BTG2, BTNL9, BUB1, BUB1B, C11orf96, C16orf89, C1QTNF7, C1orf116, C1orf21, C2CD4A, C3, C4A, C4B, C4BPA, C7, C9orf152, CA3, CABCOCO1, CABYR, CACHD1, CACNA2D2, CACNB1, CALCA, CALU, CAPN8, CAPN9, CAPS, CAPSL, CAT, CAVIN2, CBX2, CBX7, CCDC34, CCDC69, CCL17, CCL19, CCL20, CCL8, CCNA2, CCNB1, CCNB2, CCNE1, CCNF, CCT2, CCT5, CCT6A, CD164L2, CD1A, CD1C, CD1E, CD207, CD302, CD52, CD55, CD74, CDA, CDC20, CDC25A, CDC25C, CDC45, CDC6, CDC7, CDCA2, CDCA3, CDCA4, CDCA5, CDCA7, CDCA8, CDH24, CDH3, CDK1, CDK2, CDKL2, CDKN2A, CDKN3, CDT1, CEACAM6, CEBPA, CELF2, CENPA, CENPE, CENPF, CENPH, CENPI, CENPK, CENPM, CENPN, CENPO, CENPU, CENPW, CEP55, CES1, CFAP144, CFAP221, CFAP90, CFAP95, CFD, CFI, CGAS, CGNL1, CH25H, CHAF1A, CHAF1B, CHEK1, CHEK2, CHI3L2, CHIA, CHIT1, CHRDL1, CHRNA9, CIMAP3, CIMIP1, CIP2A, CIRBP, CISH, CIT, CITED2, CKAP2, CKAP2L, CKS1B, CKS2, CLDN18, CLDN2, CLEC14A, CLEC3B, CLGN, CLIC3, CLIC5, CLIC6, CLSPN, CLTRN, CLU, COCH, COL11A1, COL12A1, COL14A1, COL1A1, COL4A3, COL4A4, COLEC12, COXFA4L3, CPA3, CPAMD8, CPB2, CPD, CPLX2, CPQ, CPS1, CR2, CRABP1, CRTAC1, CRY2, CRYM, CSAG1, CSE1L, CST2, CST3, CT83, CTHRC1, CTPS1, CTSE, CTSG, CTSH, CTSO, CTSV, CX3CL1, CX3CR1, CXCL10, CXCL11, CXCL14, CXCL16, CXCL17, CXCL8, CXCL9, CYB5A, CYBRD1, CYCS, CYFIP2, CYP24A1, CYP27A1, CYP4B1, CYP4X1, CYS1, DAAM2, DAPK1, DBF4, DCN, DDIAS, DDX39A, DEFB1, DEPDC1, DEPDC1B, DEPTOR, DES, DIAPH3, DKK1, DLC1, DLGAP5, DLX3, DMBT1, DNA2, DNALI1, DNMT3B, DOK4, DONSON, DPP4, DPYSL2, DRAM1, DSCC1, DSG2, DSN1, DSP, DTL, DTYMK, DUOX1, DUOXA1, DUSP1, DUSP4, E2F1, E2F2, E2F8, ECE2, ECRG4, ECT2, EDNRB, EFCC1, EFEMP1, EGLN3, EGR1, EIF4EBP1, ELAPOR1, ELN, ELOVL6, EMB, EMCN, EME1, EMP2, ENPP5, ENTPD3, ENTREP1, EPDR1, EPHA4, EPHX1, EPHX2, ERCC6L, EREG, ERN2, ERO1A, ESAM, ESPL1, ESYT3, ETV1, EVA1C, EXO1, EZH2, F13A1, FABP3, FABP4, FADS1, FADS2, FAM107A, FAM111B, FAM133A, FAM216B, FAM3D, FANCA, FANCD2, FANCG, FANCI, FBLN5, FBP1, FBXO45, FBXO5, FCER1A, FCGBP, FCGRT, FDCSP, FEN1, FGA, FGB, FGFR2, FGFR3, FGG, FGL1, FHL1, FKBP10, FKBP4, FLRT3, FMO2, FMO5, FNIP2, FOLR1, FOLR2, FOS, FOSB, FOSL1, FOXA1, FOXA2, FOXF2, FOXM1, FOXQ1, FRZB, FSCN1, FUCA1, G6PD, GAL, GAPDH, GAS6, GATA6, GBP1, GCLC, GDF10, GDF15, GEM, GGH, GGT6, GGTLC1, GINS1, GINS2, GINS4, GJB1, GJB2, GJB3, GKN2, GLB1L3, GMNN, GNG4, GNG7, GNPNAT1, GPC3, GPC4, GPC6, GPD1L, GPI, GPIHBP1, GPR160, GPRC5C, GPX3, GRAMD2A, GREM1, GSTA1, GTSE1, GZMB, H2AX, H2AZ1, H2BC11, H2BC9, HABP2, HAS3, HASPIN, HBA2, HBB, HELLS, HES6, HHIPL2, HHLA2, HIGD1B, HILPDA, HJURP, HLA-DMA, HLA-DOA, HLA-DPA1, HLA-DPB1, HLA-DQA1, HLA-DQA2, HLA-DQB1, HLA-DQB2, HLA-DRA, HLA-DRB1, HLA-DRB5, HLF, HMGA1, HMGB2, HMGB3, HMMR, HNF1B, HNMT, HOPX, HOXD1, HP, HPDL, HPGD, HPGDS, HPRT1, HROB, HSD17B6, HSPB6, HSPB8, HSPD1, HSPE1, ICAM5, ID4, IER5L, IFRD1, IGF2BP2, IGF2BP3, IGFBP3, IL17RE, IL33, IL37, IL6R, IL6ST, INCENP, INMT, IQGAP3, IRX2, IRX3, IRX5, ISG15, ITGA8, ITGA9, ITGB6, ITIH5, ITM2A, IVD, JCHAIN, JPT1, KCNJ15, KCNK5, KCNMB4, KCNQ1, KIF11, KIF12, KIF14, KIF15, KIF18A, KIF18B, KIF1A, KIF20A, KIF20B, KIF23, KIF2C, KIF3C, KIF4A, KIFC1, KLF15, KLF2, KLHDC7A, KLK12, KLK14, KLK6, KNL1, KNSTRN, KNTC1, KPNA2, KRT6A, KRT80, LAMA2, LAMC2, LAMP3, LAMP5, LDHA, LDHD, LGALS4, LGI3, LMNB1, LMNB2, LMO3, LMOD1, LOXL2, LPL, LRFN4, LRR1, LRRC31, LRRC36, LRRK2, LTBP2, LTBP4, LTF, LY86, LYPD3, MACROD2, MAD2L1, MAGEA12, MAGEA3, MAGEA6, MALL, MAMDC2, MAOA, MAOB, MARCO, MASTL, MBIP, MCEMP1, MCM10, MCM2, MCM3, MCM4, MCM6, MCM7, MDFI, MECOM, MEGF6, MELK, MELTF, MEST, MEX3A, MFAP4, MFSD2A, MGLL, MGP, MIS18A, MIX23, MKI67, MLLT11, MLPH, MMD, MMP1, MMP12, MMP28, MMP9, MMRN1, MND1, MPZL2, MRC1, MRPL12, MRPL15, MRPL47, MRPS35, MS4A15, MS4A2, MS4A8, MSLN, MT-ND6, MT1G, MT1H, MT2A, MTFR2, MTHFD2, MTURN, MUC1, MUC13, MUC15, MUC21, MUCL3, MYBL2, MYBPHL, MYEOV, MYH11, NAMPT, NAPSA, NATD1, NCAPD2, NCAPG, NCAPG2, NCAPH, NCMAP, NDC1, NDC80, NDNF, NDRG2, NEDD9, NEIL3, NEK2, NFIX, NINJ2, NKX2-1, NME1, NMU, NPC2, NPNT, NPR1, NR0B2, NR3C2, NR4A1, NRGN, NTS, NUDT1, NUF2, NUSAP1, OGN, OIP5, ORC1, ORC6, P3H2, P3H4, PAEP, PAFAH1B3, PAICS, PARM1, PARPBP, PAX9, PBK, PBXIP1, PCLAF, PCNA, PCP4L1, PCSK1, PCSK2, PDK4, PDSS1, PDZD2, PEBP4, PER1, PFKP, PFN2, PGAM5, PGC, PHACTR1, PHGDH, PHYHD1, PI3, PID1, PIF1, PIGR, PIK3IP1, PIMREG, PIP, PITX1, PKMYT1, PKP2, PLA2G10, PLA2G1B, PLA2G4F, PLAC9, PLAU, PLEK2, PLIN2, PLK1, PLK4, PLLP, PLOD2, PLPPR1, PLXNA2, PMAIP1, PNMA2, POC1A, PODN, POLE2, POLQ, POP7, POPDC3, POSTN, PPAT, PPP1R12B, PPP1R14B, PPP1R1B, PRAME, PRC1, PRDM16, PRELP, PRG4, PRIM1, PRODH, PRR11, PRR15L, PRSS12, PRTFDC1, PRX, PSAT1, PSRC1, PTGDS, PTGES, PTHLH, PTN, PTPN13, PTPRH, PTPRU, PTTG1, PXMP4, PYCR1, PYGL, PYROXD2, QPCT, RAB5IF, RAB7B, RAC3, RACGAP1, RAD51, RAD51AP1, RAD54L, RAI2, RAMP3, RAN, RANBP1, RAP1GAP, RASGRF1, RBPMS, RCAN2, RCOR2, RECQL4, RETN, RFC2, RFC3, RFC4, RFC5, RFTN1, RGCC, RGS5, RHOBTB2, RHOV, RHPN2, RIPK2, RMI2, RNASE1, RNASEH2A, RNF145, ROS1, RPL39L, RPS4Y1, RPS6KA2, RRAD, RRM2, RSPH1, RSPO3, RTN4RL1, S100A8, S100B, S100P, SACK1A, SACK1D, SAPCD2, SCARA3, SCGB1A1, SCGB2A1, SCGB3A1, SCGB3A2, SCN4B, SCN7A, SCNN1B, SCNN1G, SCTR, SDR16C5, SEC14L6, SELENBP1, SELENOI, SELENOP, SELP, SEMA3A, SERPINA1, SERPINB5, SERPIND1, SESN3, SFRP2, SFTA2, SFTPA1, SFTPA2, SFTPB, SFTPC, SFTPD, SGCA, SGO1, SGO2, SH3BGRL2, SHCBP1, SHE, SHH, SHISA3, SHMT2, SHROOM4, SINHCAF, SKA1, SKA3, SKP2, SLC15A2, SLC16A1, SLC16A14, SLC16A3, SLC16A4, SLC1A7, SLC22A3, SLC22A31, SLC26A9, SLC27A1, SLC2A1, SLC34A2, SLC38A1, SLC39A8, SLC40A1, SLC41A1, SLC44A4, SLC46A2, SLC47A1, SLC60A1, SLC6A8, SLC7A5, SLC7A8, SLIT3, SLPI, SMC2, SMKR1, SNCG, SNED1, SNRPB, SNRPD1, SNRPF, SNRPG, SNTN, SNX25, SNX30, SOD3, SORBS2, SORCS2, SOSTDC1, SPAG4, SPAG5, SPARCL1, SPATA18, SPC24, SPC25, SPHK1, SPINK1, SPINK5, SPMIP6, SPON1, SPP1, SPRY4, SPTLC3, SST, ST3GAL5, ST6GALNAC1, STC1, STC2, STEAP1, STEAP4, STIL, STING1, STMN1, STRIP2, STXBP1, SULF1, SULT1C2, SUSD2, SUSD4, SV2A, SYBU, SYNE1, SYNPO, TACC3, TARS1, TBX2, TBX4, TCEA3, TCF19, TCF21, TDRD10, TEAD4, TEDC2, TEF, TENT5C, TESMIN, TFF1, TGFBR2, TICRR, TIMELESS, TK1, TLR2, TLR5, TMEM100, TMEM106C, TMEM119, TMEM125, TMEM130, TMEM132A, TMEM163, TMEM190, TMEM243, TMEM37, TMEM98, TMPO, TMPRSS11E, TMPRSS2, TMT1A, TNNC1, TNNT1, TNS1, TNS2, TNXB, TOMM40, TONSL, TOP2A, TOPBP1, TPI1, TPPP, TPPP3, TPSAB1, TPSB2, TPX2, TRAIP, TRIB3, TRIP13, TROAP, TSC22D3, TSPAN4, TSPAN7, TSPAN8, TTK, TUBA1B, TUBA1C, TUBB, TUBB2B, TUBB3, TUBG1, TXNIP, TXNRD1, TYMS, UBE2C, UBE2S, UBE2T, UBTD1, UBXN10, UCHL1, UCK2, UCN3, UHRF1, UNC13B, UNG, VAMP2, VEGFD, VEPH1, VIL1, VIPR1, VRK1, VSIG2, VWA2, VWA5A, VWF, WARS1, WDHD1, WDR62, WDR76, WFDC2, WIF1, WLS, XPOT, XRCC2, ZBTB16, ZBTB4, ZBTB7C, ZDHHC11B, ZFP36, ZMAT1, ZNF367, ZNF385B, ZNF750, ZWILCH, ZWINT

Column: aging-15-205183-s006.xls-Supplementary_Table_S4-Supplementary_Table_5_Key_differentially_expressed_genes_between_two_molecular_prognostic_subtypes
Caption: normal lung tissues, a total of 821 dysregulated DEGs was common (Figure 8B and **Supplementary Table 5**)
Genes (816): A2M, AADAC, ABCA3, ABCA8, ABCC2, ABCC3, ABI3BP, ACKR1, ACTL6A, ADAMDEC1, ADAMTS8, ADGRD1, ADGRF4, ADGRF5, ADH1B, AGER, AGR3, AHCYL2, AHNAK, AK1, AK4, AKAP13, AKR1B10, ALDH2, ALDH3B1, ALOX15B, ALPL, ALYREF, ANGPT1, ANGPTL4, ANKRD29, ANLN, ANP32E, AOC3, APOBEC3B, APOH, AQP1, AQP4, ARHGAP11A, ARHGAP31, ARHGAP44, ARSL, ASCL1, ASF1B, ASNS, ASPM, ATAD2, ATOH8, ATP13A4, ATP8A1, AUNIP, AURKA, AURKB, B3GNT8, B4GALNT4, BASP1, BEX4, BICDL2, BIRC5, BLM, BMAL2, BMP3, BNIPL, BOP1, BPIFA1, BRCA1, BRI3BP, BRIX1, BTG2, BTNL9, BUB1, BUB1B, C11orf96, C16orf89, C1QTNF7, C1orf116, C1orf21, C2CD4A, C3, C4BPA, C7, CA3, CABCOCO1, CABYR, CACHD1, CACNA2D2, CALCA, CALU, CAPN8, CAPN9, CAPS, CAPSL, CAT, CAVIN2, CBX2, CBX7, CCDC34, CCDC69, CCL19, CCL20, CCNA2, CCNB1, CCNB2, CCNE1, CCNF, CCT2, CCT5, CCT6A, CD1A, CD1C, CD302, CD52, CD55, CD74, CDA, CDC20, CDC25A, CDC25C, CDC45, CDC6, CDC7, CDCA2, CDCA3, CDCA4, CDCA5, CDCA7, CDCA8, CDH24, CDH3, CDK1, CDKN2A, CDKN3, CDT1, CEACAM6, CEBPA, CELF2, CENPA, CENPE, CENPF, CENPH, CENPI, CENPK, CENPM, CENPN, CENPO, CENPU, CENPW, CEP55, CES1, CFAP144, CFAP90, CFAP95, CFD, CGNL1, CH25H, CHAF1A, CHAF1B, CHEK1, CHEK2, CHI3L2, CHIA, CHRDL1, CIMAP3, CIMIP1, CIP2A, CIT, CITED2, CKAP2, CKAP2L, CKS1B, CKS2, CLDN18, CLDN2, CLEC14A, CLEC3B, CLIC3, CLIC5, CLIC6, CLSPN, CLU, COCH, COL11A1, COL1A1, COL4A3, COL4A4, COLEC12, COXFA4L3, CPA3, CPAMD8, CPB2, CPD, CPQ, CPS1, CR2, CRABP1, CRTAC1, CRY2, CSAG1, CSE1L, CST2, CT83, CTHRC1, CTPS1, CTSG, CTSH, CTSO, CTSV, CX3CL1, CX3CR1, CXCL10, CXCL14, CXCL16, CXCL9, CYB5A, CYBRD1, CYCS, CYP24A1, CYP27A1, CYP4B1, CYP4X1, CYS1, DAAM2, DAPK1, DBF4, DCN, DDX39A, DEPDC1, DEPDC1B, DEPTOR, DES, DLC1, DLGAP5, DLX3, DMBT1, DNA2, DNMT3B, DONSON, DPYSL2, DRAM1, DSCC1, DSG2, DSN1, DSP, DTL, DTYMK, DUOX1, DUOXA1, DUSP1, DUSP4, E2F1, E2F2, E2F8, ECE2, ECRG4, ECT2, EDNRB, EFCC1, EFEMP1, EGLN3, EGR1, EIF4EBP1, ELN, EMB, EMCN, EME1, EMP2, ENTREP1, EPHX2, ERCC6L, ERN2, ERO1A, ESAM, ESPL1, ESYT3, ETV1, EXO1, EZH2, FABP4, FAM107A, FAM111B, FAM216B, FANCA, FANCD2, FANCG, FANCI, FBLN5, FBP1, FCER1A, FCGBP, FCGRT, FDCSP, FEN1, FGB, FGFR2, FGFR3, FGL1, FHL1, FKBP10, FKBP4, FLRT3, FMO2, FOLR1, FOS, FOSB, FOXA1, FOXA2, FOXF2, FOXM1, FOXQ1, FSCN1, G6PD, GAL, GAPDH, GAS6, GATA6, GCLC, GDF10, GDF15, GGH, GGTLC1, GINS1, GINS2, GINS4, GJB2, GJB3, GKN2, GLB1L3, GMNN, GNG4, GNG7, GNPNAT1, GPC3, GPD1L, GPI, GPIHBP1, GPX3, GRAMD2A, GREM1, GTSE1, H2AX, H2AZ1, H2BC11, H2BC9, HABP2, HAS3, HASPIN, HBA2, HBB, HELLS, HES6, HHIPL2, HIGD1B, HILPDA, HJURP, HLA-DMA, HLA-DOA, HLA-DPA1, HLA-DPB1, HLA-DQA1, HLA-DQA2, HLA-DQB1, HLA-DRA, HLA-DRB1, HLA-DRB5, HLF, HMGA1, HMGB2, HMGB3, HMMR, HOPX, HP, HPDL, HPGD, HPGDS, HPRT1, HROB, HSD17B6, HSPB6, HSPB8, HSPD1, HSPE1, ICAM5, ID4, IER5L, IGF2BP3, IGFBP3, IL33, IL37, IL6R, IL6ST, INCENP, INMT, IQGAP3, IRX2, ISG15, ITGA8, ITGA9, ITIH5, ITM2A, JPT1, KCNJ15, KCNK5, KCNQ1, KIF11, KIF12, KIF14, KIF15, KIF18A, KIF18B, KIF1A, KIF20A, KIF20B, KIF23, KIF2C, KIF3C, KIF4A, KIFC1, KLF15, KLF2, KLK12, KLK6, KNL1, KNSTRN, KNTC1, KPNA2, KRT6A, KRT80, LAMA2, LAMP3, LAMP5, LDHA, LGI3, LMNB1, LMNB2, LMOD1, LOXL2, LPL, LRFN4, LRR1, LRRC36, LRRK2, LTBP2, LTBP4, LTF, LY86, LYPD3, MACROD2, MAD2L1, MAGEA12, MAGEA3, MAGEA6, MAMDC2, MAOA, MAOB, MARCO, MASTL, MCEMP1, MCM10, MCM2, MCM3, MCM4, MCM6, MCM7, MDFI, MECOM, MELK, MELTF, MEST, MEX3A, MFAP4, MFSD2A, MGLL, MGP, MIS18A, MIX23, MKI67, MLLT11, MMP1, MMP12, MMP28, MMP9, MMRN1, MND1, MRC1, MRPL12, MRPL15, MRPS35, MS4A15, MS4A2, MS4A8, MT-ND6, MT2A, MTFR2, MTHFD2, MTURN, MUC13, MUC15, MUC21, MUCL3, MYBL2, MYEOV, MYH11, NAPSA, NATD1, NCAPD2, NCAPG, NCAPG2, NCAPH, NDC1, NDC80, NDNF, NDRG2, NEDD9, NEIL3, NEK2, NFIX, NINJ2, NME1, NMU, NPNT, NPR1, NR0B2, NR3C2, NR4A1, NRGN, NUDT1, NUF2, NUSAP1, OGN, OIP5, ORC1, ORC6, P3H2, P3H4, PAEP, PAFAH1B3, PAICS, PARPBP, PAX9, PBK, PCLAF, PCNA, PCSK1, PDK4, PDZD2, PEBP4, PER1, PFKP, PFN2, PGAM5, PGC, PHACTR1, PHYHD1, PID1, PIF1, PIGR, PIK3IP1, PIMREG, PITX1, PKMYT1, PKP2, PLA2G1B, PLA2G4F, PLAC9, PLAU, PLEK2, PLIN2, PLK1, PLK4, PLLP, PLOD2, PLXNA2, PMAIP1, POC1A, POLE2, POLQ, POP7, POSTN, PPAT, PPP1R14B, PRAME, PRC1, PRDM16, PRELP, PRG4, PRR11, PRSS12, PRTFDC1, PRX, PSAT1, PSRC1, PTGDS, PTGES, PTHLH, PTN, PTPN13, PTPRH, PTTG1, PXMP4, PYCR1, QPCT, RAB5IF, RAC3, RACGAP1, RAD51, RAD51AP1, RAD54L, RAI2, RAMP3, RAN, RANBP1, RASGRF1, RCAN2, RCOR2, RECQL4, RETN, RFC2, RFC3, RFC4, RFC5, RFTN1, RGCC, RGS5, RHOBTB2, RHOV, RHPN2, RMI2, RNASE1, RNASEH2A, ROS1, RPL39L, RPS6KA2, RRAD, RRM2, RSPH1, RTN4RL1, S100A8, S100B, S100P, SACK1A, SACK1D, SAPCD2, SCARA3, SCGB1A1, SCGB3A1, SCGB3A2, SCN4B, SCN7A, SCNN1B, SCNN1G, SCTR, SDR16C5, SEC14L6, SELENBP1, SELENOI, SELENOP, SELP, SEMA3A, SERPINA1, SERPINB5, SFRP2, SFTA2, SFTPA1, SFTPA2, SFTPB, SFTPC, SFTPD, SGCA, SGO1, SGO2, SHCBP1, SHE, SHMT2, SHROOM4, SINHCAF, SKA1, SKA3, SKP2, SLC15A2, SLC16A14, SLC16A3, SLC1A7, SLC22A3, SLC26A9, SLC2A1, SLC34A2, SLC39A8, SLC40A1, SLC46A2, SLC47A1, SLC60A1, SLC6A8, SLC7A5, SLC7A8, SLIT3, SLPI, SMKR1, SNRPB, SNRPD1, SNRPF, SNRPG, SNTN, SNX25, SNX30, SOD3, SOSTDC1, SPAG4, SPAG5, SPARCL1, SPATA18, SPC24, SPC25, SPINK1, SPMIP6, SPON1, SPP1, SPRY4, ST6GALNAC1, STEAP1, STEAP4, STIL, STMN1, STRIP2, SULF1, SULT1C2, SUSD2, SUSD4, SYNE1, SYNPO, TACC3, TARS1, TBX2, TBX4, TCF19, TCF21, TEDC2, TEF, TESMIN, TFF1, TGFBR2, TICRR, TIMELESS, TK1, TLR2, TMEM100, TMEM106C, TMEM125, TMEM132A, TMEM190, TMEM243, TMEM37, TMPO, TMPRSS11E, TMPRSS2, TMT1A, TNNC1, TNNT1, TNS1, TNS2, TNXB, TOMM40, TONSL, TOP2A, TOPBP1, TPI1, TPPP, TPPP3, TPSAB1, TPSB2, TPX2, TRAIP, TRIB3, TRIP13, TROAP, TSC22D3, TSPAN4, TSPAN7, TTK, TUBA1C, TUBB, TUBB2B, TUBB3, TUBG1, TXNIP, TXNRD1, TYMS, UBE2C, UBE2S, UBE2T, UBTD1, UCHL1, UCK2, UHRF1, UNC13B, UNG, VAMP2, VEGFD, VEPH1, VIL1, VIPR1, VSIG2, VWF, WDHD1, WDR62, WDR76, WFDC2, WIF1, XPOT, XRCC2, ZBTB16, ZBTB4, ZFP36, ZNF367, ZNF385B, ZWILCH, ZWINT

Column: aging-15-205183-s004.xls-geneSigExp_27gene_-_副本-Supplementary_Table_3_Gene_expression_profiles_of_prognostic_genes_between_LUAD_and_normal_lung_tissues
Caption: of these 27 DECRs were highly consistent with the TCGA-LUAD results (Figure 3A and **Supplementary Table 3**)
Genes (33): ANGPTL4, ANP32E, ATAD2, AURKA, BUB1, CBX3, CBX6, CBX7, CCL20, CDK1, CENPK, CHEK1, CIT, CPS1, ERCC6L, GJB3, HELLS, HJURP, HMGA1, LMNB1, MOCS1, NPAS2, PBK, PRC1, PRKDC, RAD51, RMI1, TOP2A, TPSB2, TTK, UCHL5, UHRF1, YWHAZ

Column: aging-15-205183-s007.xls-Supplementary_Table_S5-Supplementary_Table_6_Key_differentially_expressed_genes_with_significant_prognostic_value
Caption: Table 5. The UCRA showed that 258 of 821 DEGs had significant prognostic values (**Supplementary Table 6**)
Genes (257): ADAMTS8, ADGRF4, ADGRF5, ADH1B, AGER, ALDH2, ANGPTL4, ANLN, ANP32E, ARHGAP11A, ASPM, ATAD2, ATP13A4, AURKA, B3GNT8, BASP1, BIRC5, BLM, BMAL2, BTG2, BUB1, BUB1B, C16orf89, C1orf116, CACNA2D2, CAPS, CBX7, CCL20, CCNA2, CCNB1, CCNB2, CCNE1, CCT2, CCT6A, CD74, CDC25C, CDCA2, CDCA4, CDK1, CDKN3, CENPA, CENPE, CENPF, CENPH, CENPI, CENPK, CENPO, CENPU, CEP55, CHEK1, CHRDL1, CIT, CKAP2L, CLDN2, CLEC3B, COCH, CPA3, CPS1, CRY2, CTSG, CTSH, CTSV, CX3CL1, CX3CR1, CYCS, CYP24A1, CYP27A1, CYP4B1, DAAM2, DEPDC1, DEPDC1B, DEPTOR, DLGAP5, DPYSL2, DSG2, DTL, DTYMK, DUSP4, ECT2, EFCC1, ENTREP1, ERCC6L, ERO1A, ESYT3, EXO1, FAM111B, FANCD2, FANCI, FBP1, FCER1A, FCGRT, FKBP4, FOXA2, FOXM1, GAPDH, GDF10, GDF15, GGTLC1, GINS1, GJB2, GJB3, GLB1L3, GNG7, GNPNAT1, GPD1L, GPI, GPX3, GTSE1, H2AZ1, HAS3, HELLS, HJURP, HLA-DMA, HLA-DPA1, HLA-DPB1, HLA-DQB1, HLA-DRA, HLA-DRB1, HLA-DRB5, HLF, HMGA1, HMMR, HPGDS, HROB, HSD17B6, HSPD1, IGF2BP3, INMT, KCNK5, KIF11, KIF12, KIF14, KIF15, KIF18A, KIF20A, KIF20B, KIF23, KIF2C, KIF4A, KIFC1, KNL1, KNSTRN, KPNA2, KRT6A, LDHA, LMNB1, LOXL2, LYPD3, MAOB, MCM4, MDFI, MELK, MELTF, MFAP4, MGP, MKI67, MS4A2, MS4A8, MTHFD2, MTURN, NAPSA, NCAPD2, NCAPG, NCAPH, NDC80, NEK2, NFIX, NINJ2, NR0B2, NUF2, NUSAP1, OIP5, PBK, PCLAF, PEBP4, PFKP, PFN2, PHACTR1, PIGR, PKP2, PLA2G4F, PLEK2, PLK1, PLK4, PLOD2, POSTN, PRAME, PRC1, PRELP, PRR11, PTGDS, PTTG1, RAB5IF, RACGAP1, RAD51, RAD51AP1, RCAN2, RFC3, RHOV, RHPN2, RNASE1, RRM2, RTN4RL1, S100P, SACK1A, SACK1D, SCGB3A1, SCGB3A2, SCN4B, SELENBP1, SFTPB, SFTPD, SGO1, SGO2, SHCBP1, SKA3, SLC15A2, SLC16A14, SLC16A3, SLC1A7, SLC2A1, SLC47A1, SLC60A1, SNX30, SOD3, SPAG5, SPC24, SPC25, STRIP2, SUSD2, TACC3, TEF, TK1, TLR2, TMEM125, TMEM243, TMPRSS11E, TMPRSS2, TMT1A, TOP2A, TPPP, TPSAB1, TPSB2, TPX2, TRIP13, TTK, TUBB3, TYMS, UBTD1, UCK2, UHRF1, VAMP2, VIPR1, VSIG2, WDHD1, WDR76, ZWINT

Column: aging-15-205183-s003.xls-tcga_diff_fit-Supplementary_Table_2_Differentially_expressed_chromatin_regulator_genes_between_LUAD_and_normal_lung_tissues
Caption: Table 1. Among 127 upregulated and 33 downregulated genes were DECRs (Figure 2B and **Supplementary Table 2**)
Genes (160): ACTL6A, ACTR5, ANP32E, APBB1, APEX1, APOBEC3B, ARID5A, ARRB1, ASCL1, ASF1B, ATAD2, ATXN7L3, AURKA, AURKB, BANF1, BARD1, BRCA1, BRCC3, BRDT, BRPF3, BUB1, CBX1, CBX2, CBX3, CBX4, CBX6, CBX7, CBX8, CDC6, CDK1, CDK5, CHAF1A, CHAF1B, CHD1L, CHEK1, CHTOP, CIT, CLNS1A, DBF4, DBF4B, DNAJC2, DNMT1, DNMT3A, DNMT3B, DPY30, DUSP1, EHMT2, ERBB4, ERCC6L, EXOSC1, EXOSC4, EXOSC5, EYA2, EZH2, FBXL19, FOXA1, FOXO1, FOXP3, GADD45B, HDAC1, HDGF, HELLS, HJURP, HLTF, HMGA1, HMGB2, HMGB3, HMGN1, IDH1, IDH2, IFIT3, IGFBP7, JAK2, JDP2, JMJD4, KAT2A, KAT2B, KDM1A, KDM5B, LMNB1, LMNB2, MASTL, MECOM, MEN1, MOCS1, MORF4L2, MOV10, MRGBP, MSH6, MTA1, MYO1C, NAP1L5, NASP, NAT10, NEK6, NOC2L, NPAS2, NPM1, OGT, ORC1, PARP1, PARP2, PBK, PCGF3, PCNA, PDP1, PKM, PPM1G, PPP4C, PRC1, PRDM16, PRKDC, PRMT3, PRMT5, PYGO2, RAC3, RAD51, RAD54L, RBP1, RCC1, RCOR2, RMI1, RUVBL1, SAP30L, SATB1, SETDB1, SIRT7, SMARCA2, SMYD5, SS18L1, STK31, SUV39H2, TCF4, TDRD5, TDRKH, TFF1, TLE4, TONSL, TOP2A, TOPBP1, TOX, TOX2, TOX3, TRIM27, TSPYL1, TTK, UBE2C, UCHL5, UHRF1, USP12, USP21, USP44, VPS72, WDR77, YWHAZ, ZBTB16, ZBTB4, ZHX3, ZNF217, ZNF687
